Gene lists read by software from the paper's tables and supplementary files (Rummagene). Names were converted to human gene symbols, whatever the organism studied; row order is not kept.

Genes (1299): UNG, DGKH, TMEM167B, ZNF875, SLC35G5, NTRK2, GMEB1, FAM163B, PDZD4, MOB2, MED18, CTRB2, LMF1, EDF1, MYH2, CCDC144A, ADAM10, BRICD5, MZT2A, KLK12, CABLES1, RPL10L, HVCN1, NDUFA12, LYSMD4, GAB4, ARPP21, ZNF786, ATP6V0D1, VPS9D1, ZNF239, DNAJC12, AMZ1, PTK6, MRM2, PDIA3, OR2C3, RASSF2, RNF215, PDXK, TRIM37, NUP210L, CCDC149, TMEM128, DCP1A, EXOC6B, HERC2, NOS3, LHX8, FBP2, FBLN1, RTN4IP1, SLC44A2, PCDH19, GLI3, MEP1A, NUP160, ZNF76, OR5D18, YWHAG, HEMK2, ZNF814, LRRC41, IRS4, P2RX4, GNAL, PTCHD3, HCLS1, ICE1, RPS15A, SLC22A14, KRTAP2-1, CLDN18, TRIOBP, YIPF6, SMAD7, STARD13, H3-4, TAF1C, EPRS1, ESX1, TBCB, PLEKHG5, FAM90A1, MYBBP1A, TRPC3, CDKN2D, LIME1, ENTREP1, CHIC1, ATP13A4, ATP6V1G1, COMMD4, SNX20, GNAT1, VGLL4, ZNF77, NBPF15, ZNF639, GPHRA, SFPQ, CYP2W1, GRM3, ESM1, BNIP1, FOXD4L4, SNRNP35, SPMAP1, MYO16, CYTH4, SSH1, SLAMF6, ADAP1, EPHX1, MED28, PSMG3, ZNF417, FAM90A9, GSAP, FCAR, SASH1, GREB1, PYCR1, COL6A3, GPSM2, A2ML1, PLD1, RPL5, ATP6V0D2, ANKLE1, EEF1AKMT2, NOG, ZNF714, YY2, NINJ2, ALOX5, SLC33A1, TTLL11, RHOBTB1, ME2, UXS1, GOLM2, CHAF1B, COQ8A, OR5AP2, FAM156B, KRT78, TRIM33, PROM2, NR0B2, DDX43, ECD, NOX3, B3GNT9, TMEM250, TANGO6, GIGYF2, AQP11, SNAI1, SYCP1, MTO1, WIZ, PRKAB2, KRTAP10-6, ARNT, PCK1, NSG2, CYB5A, TNFAIP2, PCCA, SCARA5, HSD3B7, CMKLR1, AMBP, FTH1, SGSM3, KLHDC4, SPNS1, PRKAG2, FAM167B, SMIM15, ZBTB18, DCAF4, LIMS1, EGFL7, WFIKKN2, ZNF713, CERCAM, QTRT1, CSF2RB, CHAMP1, DHX34, C3orf22, MSANTD3-TMEFF1, ZNF697, PRKG2, CTAGE1, STAM, TUBGCP2, SLC16A8, PMAIP1, HOMER2, PCYT1B, CSTF2, JAM3, HMX1, CCDC196, NWD1, DNAJC15, ACOXL, TPD52L3, KIAA1328, KIAA0232, OR2T2, PTBP2, TSC22D3, KRTDAP, MCM8, WDR1, SERPINB12, FRMD8, DGKD, CD79B, ZNF285, GPR146, SFRP2, UBXN2A, P2RY14, MAOA, VPS4A, LDHAL6A, RPL37, PSMF1, OR9K2, TCF3, ENKUR, CDC26, TPSB2, CRYGB, VN1R4, BANP, PACSIN1, LCE3A, CDK10, MGAT4A, HNMT, CELF3, CDHR3, SLC6A16, UBAP2, SLC16A4, GTSF1, KRT37, PIEZO1, LARP1B, STYXL1, RASGRP3, DTX2, SKAP2, MIMS1, ASGR2, PRPSAP2, CHST5, TTC17, LDOC1, FBXO42, SCHIP1, NDUFA13, SACK1A, GPCPD1, MGAT3, BLTP3A, PPRC1, SELENOK, FPR2, CP, PYCR2, C19orf25, WWP2, SLC22A12, SGK2, QTMAN, LCK, SELENBP1, DDX1, SEC14L5, CSTL1, SP1, ZNF101, SLC20A2, GNPDA1, NGDN, MYO18B, IGBP1C, SAXO6, RPS6KB2, NASP, BRDT, DNAJC11, POLR3K, CCDC43, MAEL, OVCA2, PCDHGA9, POU3F4, SYNPO, CRKL, POLD1, HSPB6, WDR36, TSPAN4, RBM46, FMO5, RNF224, CATSPER3, STEAP1B, WDR54, RAB11FIP4, HAUS7, NUGGC, NPLOC4, EREG, ABCB9, ZNF711, REEP3, DAAM2, ZC3H15, GAGE12G, BNC1, ANXA9, SCRN2, PLA2G4B, C8orf82, GGT6, REXO4, FAM193A, BRK1, LRRC8D, RNF128, CTSE, FBXW10, GML, NAPSA, PRPF8, HIF3A, PLPP2, IGFBP4, OXER1, SUZ12, UBXN6, FFAR1, ASH2L, HIGD2B, ENTHD1, PRSS3, PHB2, USP54, NR2F2, PXN, KIAA1217, SLC16A1, SGCE, CNOT10, APCDD1L, TRIM41, CTDSP2, MOV10L1, VNN2, ZNF232, EVPL, TAF12, DBH, TCEAL9, SYTL3, DPM3, MALT1, KLHL40, S100A2, NTAN1, SPANXA2, WDR4, EDRF1, ALDH3A1, YIF1B, SLC1A1, TMPRSS9, ALDH3B1, HCAR3, LRRC27, POLR3H, CALML3, C11orf68, PIAS3, SIMC1, PLEKHN1, DENND6B, THOC2, IRAK2, ADGRA1, VPS37D, KLHL42, DCBLD1, B3GNT2, RBBP6, TRMT10C, SFTPB, SH2D3C, SPHK2, SLC6A2, CPN2, LCT, ABCB7, NCF2, TRIM23, NIPAL4, SPACA7, TMEM265, TLCD2, EZH2, SGK1, TRAK1, ELAVL2, NFKB1, ARHGAP25, LCN8, TRIM29, TMEM88, CUEDC2, MVB12A, CHRNG, SLC16A2, LYL1, KRTAP2-3, PLCB4, P2RY6, CISD2, ZIK1, FANCF, IER2, RHOH, ECHS1, TRIM49D2, SPPL2A, DPF2, HTN3, TMED6, ARL16, OR14I1, C1orf146, GRHPR, ST3GAL5, FCN1, ERN1, RILPL1, TMEM200C, TBC1D14, CLDN19, ARAF, TRMT11, DDA1, CLDN15, CLDN9, C16orf89, PPP1R3F, YPEL5, NLRP2, DND1, ZNF519, RXRA, PGAM1, GTF2I, LYPD1, ACP4, PAX4, TENM2, BICDL1, CRK, SEL1L2, PACS2, MIA2, HADHB, GAGE12F, SETDB1, CLK2, TCN1, GPR179, TOM1L2, ZDHHC17, CD81, GPR101, AOPEP, TRIM71, BOLL, CNTNAP4, ATOH8, SH2D1B, LRP2BP, DEDD2, THUMPD2, ZNF492, NRK, CDT1, SLC45A3, RPS6KA2, FGD3, ELK1, KRT85, LSAMP, FAM107B, ZNF451, ENDOV, LBR, MIOX, GSK3A, NUTF2, IGLL1, OR2A25, PBX4, PMEPA1, PSMA1, FFAR2, DOCK8, SPEM1, AMY1A, ARL6IP1, ARL4A, CYFIP1, PNRC2, EPS8L3, SACK1B, CABCOCO1, AKIRIN2, PABPC1L2A, HSPA1L, BBS2, CD164, SLC25A16, CTRB1, FBXO39, MIIP, SREBF2, KCNJ4, SLC25A2, LDLRAD4, IFNL4, MAGT1, MBLAC1, PSMD12, SOX7, MICALL2, AKT3, DIRAS3, WDTC1, FOXC1, ADGRG5, USP28, HSF2BP, SYNE2, CLDN16, PSMB6, OR9Q2, ZNF44, WDR5, ABAT, SPACA1, FOXJ1, MED1, LTB, GAGE13, TAS2R31, MARK3, GAL3ST1, AKR1A1, SPTBN5, C15orf62, APOL5, GOLGA3, ELOVL5, GJB1, BATF2, PACSIN2, EMC3, SHTN1, RAB11FIP3, CIAO3, CAMKK2, CTXN1, MAMDC4, KAT5, ST6GALNAC1, TACSTD2, SAXO1, KRT5, ARHGDIB, GCNT1, TRA2B, IL16, KIF19, GPR132, ZNF692, VRK3, COL11A1, CIMIP2C, MYF6, SRP72, FGF17, ITIH1, PTPN7, CACNA1B, KRTAP8-1, HHIPL1, SLC5A11, PRDM1, ENPEP, RBMX, SLC30A3, NR2E1, NACA, TGIF1, HLCS, CTCFL, PDPK1, SLC34A2, GNAS, PGBD2, HROB, ASCL4, NCR1, PLA2G4C, GUCA2B, TET2, ELOB, PLAUR, CYS1, CASP8AP2, HACE1, PRKAR2B, TMEM92, CCL23, LSP1, EML2, TTLL6, MTG1, CIMAP1B, PRKAR1A, FCHSD2, CACNG1, KLF7, OXR1, ELOVL7, KRTAP5-5, HRH1, SCARF1, UQCC1, CCDC13, NUPR1, ZNF556, SLC5A10, MKS1, TAF9B, NOL6, VPS33A, SACK1E, CCDC102A, FAM131C, WDR53, SPDYE4, LAS1L, PCYT2, TIMM50, FAM20B, GAL3ST2, POLE3, MAEA, ADCY9, SPRR4, OR2M2, SELENOP, MEIG1, POU6F2, ATG2A, ZNF669, GPR85, RNF113A, SH2B1, WDR97, NDUFA1, PTPDC1, OR6T1, PGPEP1L, CTSV, ADGRG1, ACE, C13orf42, ST6GALNAC6, BMPR1B, ADM2, SARDH, ANKRD34B, RTP3, TMEM120B, ABR, SMG1, FRRS1, PLBD1, AFF2, SDC1, CSNK1G1, CBLL2, ITIH3, ZNF845, HESX1, PAXX, FFAR3, MYF5, DDAH1, IPO9, ANKMY1, RPS6KA1, HTR3E, JMJD4, ACOT4, TSPAN2, KANK1, INTS4, MGST2, DCTN1, AGAP2, RIN2, SEC14L3, HSD17B3, RPL31, ATP6V1C2, MTCH2, TFAP2C, RFPL3, NEK3, HEXIM1, HSPA13, TM6SF1, SV2A, TC2N, ZNF580, CYREN, FRMD4A, ATP5MK, SCYL2, BRMS1L, SDHA, FBXL15, GADL1, PTGS2, HAVCR2, PDE4B, SPRYD3, RFLNA, PRR23A, CELA2A, FXYD3, USP32, CS, RCAN2, GPR83, TMPRSS3, ELAPOR1, TUBA1C, KRTAP10-5, CNIH4, MICAL1, HRH2, ST3GAL4, SEPTIN9, LPP, PGLYRP1, MCAT, BPIFC, STK32C, CPSF2, UBR7, COPS7A, SOX5, SLC27A2, DNAAF1, FOXA2, PLAAT1, VPS33B, SLC39A13, OSBPL11, CEBPZ, PLEKHG7, NUP210, L3HYPDH, DCK, ZNF92, DCHS2, ASPG, OR52A5, SPO11, FAM90A23, MYO1G, RASSF1, H4C3, COL1A1, DHRS9, SLAMF8, KBTBD13, CMTM2, SMAD1, ITGB2, ACKR4, CIT, MRPL11, TRAP1, PTPRE, SDHAF1, SGIP1, GNA15, ST6GAL2, TRNT1, MMP17, MYOM1, XXYLT1, COQ10A, HOOK2, EXOC6, HLA-F, DAGLB, PDE4A, ZNF667, FAAP20, DRC11, SIX3, OR7C1, TTLL10, FOXD4L3, STYK1, ADCK1, SLC39A3, CRLF3, NDUFC1, HSPB7, HSPA1A, TLNRD1, SGPP1, SCNN1D, SHH, ELOF1, ZNF48, RP1L1, OASL, GMFG, TGFBR2, ZNF619, PRDX1, NDST1, PDCD6, SCD5, WEE1, TEX47, KAT14, ZNF438, NAALAD2, CBFA2T3, DUSP22, LGALS3BP, EMC10, BBC3, DNAJB12, CSF3, PDP2, SRRM2, TCEA2, LRCH3, ADRA1D, IL1R1, ZNF331, PFKFB3, MAGEL2, TYROBP, ADAMTSL4, NKRF, EML6, FOXD4, TALDO1, NIPSNAP1, PAOX, RAB20, ZNF57, RBMXL2, STOM, MRPL38, PABPC4, BCDIN3D, CEP20, ELMO3, CHST8, ZNF665, IL5RA, MCTS2, COX7A1, OR5M10, CHRM1, PNPLA1, ZNF407, SUCLG2, ZNF26, HOXA5, DAPP1, PTPN6, DDX21, ADGRV1, TEX35, FNBP1L, SKA1, VPS25, PRKACB, ATAD3A, FTSJ1, BTLA, PPP1R13B, RNPC3, CDC23, OR8D1, NME4, ZNF197, MYL6, CAVIN2, SPAG11B, EIF4EBP1, PDE1B, GPBP1, LRTOMT, VPS26C, FAM50B, FGF13, KATNB1, SLC28A2, PLEKHA2, ILDR1, BRD4, RANBP10, FASTKD4, NXT2, LIMK1, TNS3, SFRP1, OPRL1, FAM43A, IMPDH1, TAF1, ZFAT, WNT5B, TSR3, MBLAC2, KTN1, NT5DC2, NUP205, PITPNA, POLR2J2, IRX3, GK3, RBM18, C1orf198, SBNO2, TBC1D9B, CELF2, C1QTNF3, BPIFA2, HEBP1, CARNMT1, MXD3, FASTKD1, PRKCZ, EML1, LACC1, SLC25A39, SIRPA, POTEC, SPDYC, TNNI3K, RIC1, ARMH2, KLHL36, M1AP, CD302, SEMA5B, PERM1, MUSK, COXFA4L3, DNAH7, CFLAR, CEP128, PIK3R4, EBAG9, KIF25, TDRD12, CABYR, OSGIN1, NTM, DNAJB9, RANGAP1, ADAMTS16, WIF1, RNF212, KANTR, KRT27, USP18, PRR36, ZCCHC3, CFAP95, TRPM6, GTF2E2, KRT4, FGF14, MAPK1IP1L, TMEM255B, TNFSF10, CLTCL1, ANKRD30BL, RESF1, TCF4, SERPINB5, LMO3, PAFAH1B1, ABHD14B, DLC1, SKP1, SLC25A18, APBA1, KLHL32, IFT46, PNPT1, HMGCL, GPC6, PDK3, CPSF3, EPCAM, SRSF1, WAS, ZNF678, APBB1, ZNRF1, SNRPG, CYP19A1, RASIP1, CHPT1, RAB3GAP1, EIF4E, ZFYVE28, BTBD9, RTN4, ZNF98, PRLHR, HDAC5, CTBP2, NPIPB7, NADK, PCED1B, FERMT3, HFE, LPIN2, ZNF596, RERE, MAJIN, MAST2, IGSF10, C19orf47, PIK3CG, CSRP3, TMIGD1, TREX2, DEMA1, ABLIM3, ADGRF5, ADAMTS8, AFAP1L2, LYRM1, KLHL2, LYPD8, SLA2, ATG5, RAI14, KCNG1, MRPS25, ANGPTL6, OR10G9, SLC23A2, PLEC, CHRNA2, ASPA, JAML, PUM2, LIF, SLC1A5, HKDC1, SBSN, DBNDD1, POLRMT, FABP6, NFE2L1, PRMT2, HOXA6, ANK1, FBF1, IL6R, GSS, PRPS1, FAM177A1, HTR6, NTMT1, AFF4, VPS18, IMPA2, C4orf51, LDLRAP1, MSX2, RPL39, KCTD5, LHFPL7, CDYL, SYT3, MTX2, ARSK, SNAPC2, OTOP1, SLC39A9, KNTC1, GTF2IRD1, MICU2, KIF2A, ZNF154, CKAP2L, INPP5F, SH2D4B, IQGAP2, POM121C, GET1, CENPX, NEMF, ZNF80, KLHL6, ZNF394, HNRNPF, RNF167, ANKS1B, RBPMS, ZFYVE19, SLC1A6, KRABD3, S100A9, C1QTNF9, NKIRAS2, KRT40, NEDD9, CATSPERG, H4C7, FDPS, SYCE1, TOR1B, QTGAL, ABRAXAS2, GALNT14, CALB2, CHKA, SLC13A3, STX12, ACTL6B, OAZ1, SPATA31F3, ASIC3, TPSD1, OCLN, MAP3K8, MIB2, CCL5, PRDM9, LRMDA, ACRBP, ZNF517, RRM1, NECAB3, MTERF1, NRGN, RPAIN, TRNP1, AURKB, ENO1, SRD5A2, GABRB3, PLXNB1, ERMN, HOXB3, SLC31A2, SLC6A6, LARP7, ADPRHL1, TST, DNAJB4, UBAC2, SGCD, FAM217B, OOSP2, GP1BB, MISO1, MEI4, POTEB2, UBE2L6, AQP4, ZP3, MAL2, RASA2, ERG, ANP32E, FAM90A13, GPR137, PID1, CATIP, PTAR1, SEPTIN4, TCP11L1, CTAG1B, TBC1D2, VPS26A, NKX2-8, TMEM109, TTC28, BCAR1, RNF4, CXorf49B, RRP12, ARL9, RAB1A, OR5M8, USP46, DGKZ, H1-7, ZNF224, UPK1A, GRAMD2B, GARRE1, PCDHGB2, HNRNPAB, BTBD6, SOAT2, KCNJ15, RPS16, RPRD2, LOXHD1, FGFR2, ACTN3, ZNF500, NKPD1, HNRNPM, OR2G2, UBE2J2, USP1, PNLIPRP1, SLC12A2, COTL1, PANK4, ZNF549, DNAJB1, TJP2, THRSP, GNB5, PHC1, ARRB2, ARHGAP36, RNF126, ATL2, LALBA, ZNF473, AMOTL1, RNLS, SLC17A4, C1orf105, DEPDC5, GPR68, GPR17, MRPL45, ZNF316, MISFA, ZNF143, ATG14, RETSAT, RABEPK, AMD1, ANKRD30B, CIDEC, FGF2, COX7B, UGT1A7, TPPP, TTC7B, KDM4C, ENDOU, DUSP11, PIWIL1, OLFML2A
Column: 13148_2026_2090_MOESM1_ESM.xlsx-CHD-vs-Normal_dmr_filtered_anno-Unnamed_10

Genes (1144): CXorf49B, SLC33A1, PLCB4, ANP32E, FBF1, DLC1, PDP2, RHOBTB1, SLC34A2, HFE, OR9Q2, AMOTL1, IRX3, CEBPZ, RPL10L, ZNF239, ASH2L, YIPF6, TAF9B, SCYL2, MED28, DEDD2, A2ML1, RNF113A, ENDOV, EIF4EBP1, SRSF1, RNPC3, NOG, GGT6, SNRPG, KRABD3, FGFR2, ABHD14B, LRCH3, KRTAP5-5, TMEM255B, SASH1, TTLL10, MAGEL2, HACE1, CMTM2, MGAT3, SP1, NKPD1, IMP4, ATP6V1G1, PTBP2, EML6, DTX2, TCEA2, SHH, KLHL40, TSR3, GTF2E2, RTN4IP1, OAZ1, PGPEP1L, ELAPOR1, ZNF76, SYCP1, RRP12, RAB1A, APCDD1L, DNAH7, C3orf22, PRPSAP2, SIRPA, PHB2, ELAVL2, MBLAC2, KLHL36, ARL16, SLC39A3, RNF167, TPSB2, MTCH2, GALNT14, ANGPTL6, VPS37D, GPCPD1, DCAF4, OTOP1, ELOVL5, RNLS, CASP8AP2, CHIC1, GPR146, PRDM9, PRR36, OR5D18, MEI4, IER2, OR2T2, S100A2, PCCA, RNF224, OXER1, NOX3, MIMS1, CACNG1, YPEL5, WIF1, SH2B1, GRM3, DAPP1, UNG, SCARF1, MIB2, CDC26, PSMG3, SLC22A14, NBPF15, GAGE13, PERM1, FAM90A1, KANK1, ADGRG5, RNF4, LRTOMT, MRPL38, POLR2J2, MAMDC4, DNAJB12, RXRA, FNBP1L, CRKL, TMEM128, C13orf42, FCAR, GNPDA1, DNAJB1, WEE1, HNRNPAB, DDX1, NACA, MYO18B, MTERF1, CTRB1, CD81, CELF3, ZNF417, TMEM92, CARNMT1, TST, ST6GALNAC1, SLC5A11, GAL3ST1, YWHAG, CLDN15, TOM1L2, ZNF517, ACE, ANKLE1, UBXN2A, PNRC2, RASIP1, ZNF285, SYTL3, STOM, SEL1L2, PLEKHN1, LIME1, MMP17, CTDSP2, ZBTB18, HSPA1A, NT5DC2, ACTL6B, NEMF, HLA-F, WDR4, ACSF2, EPRS1, TOR1B, CS, CABLES1, CISD2, COL1A1, FAM90A9, IRAK2, PRPF8, ATP5MK, HSD17B3, DNAAF1, TMEM120B, MKS1, TYROBP, NDUFA1, MSANTD3-TMEFF1, LYPD8, UBE2J2, RPS6KA1, SLC1A1, MED18, TRIM37, ZNF473, FANCF, GP1BB, ARL6IP1, TSPAN2, CHPT1, HSD3B7, CAVIN2, NUP210, PRKAB2, PTK6, TTC7B, TLCD2, SAXO6, RBPMS, B3GNT9, TALDO1, P2RX4, OR2L13, WIZ, ARHGDIB, FBXO42, STEAP1B, STYXL1, PAXX, TTC28, RASSF1, CIMAP1B, DHX34, SACK1B, PDXK, RPL37, TUBA1C, ASCL4, NME4, LRRC3, LHFPL7, GML, KLHL32, AFF2, LIF, GOLM2, FRMD8, HROB, SLC1A5, KCTD5, SGSM3, C1QTNF3, SDHAF1, PDE1B, TMEM88, OR2C3, COMMD4, KLF7, TRMT11, HTN3, GPR85, MIOX, NDUFC1, AFF4, COPS7A, ZNF492, PGAM1, PTAR1, C8orf82, SRRM2, WDR53, SLC25A16, ELMO3, PTPN7, CTSE, ACP4, MSX2, OR6T1, IGSF10, TCP11L1, OCLN, NR2F2, DCBLD1, TGIF1, CTCFL, MYBBP1A, HNRNPM, LACC1, RAI14, PFKFB3, TACSTD2, CIDEC, PRR23A, TRIM23, RPS16, STARD13, CABCOCO1, MAP3K8, IMPDH1, SLC31A2, SPNS1, NUP160, PLBD1, MISFA, OXR1, ZNF500, LRRTM1, CEP20, UBXN6, MARK3, GIGYF2, KAT5, RASSF2, IL16, BCDIN3D, EML1, DOCK8, GADL1, UQCC1, CFLAR, GPSM2, SLC23A2, ECHS1, OLFML2A, BNC1, TMEM109, COXFA4L3, PCED1B, LDHAL6A, ZNF224, TREX2, SLC17A4, ZFAT, TPD52L3, AGAP2, NWD1, AFAP1L2, NPIPB7, SNX20, SPDYC, SLAMF8, NUP205, RNF212, HADHB, WDR36, PCYT2, CTRB2, JMJD4, DPF2, PRDM1, ST6GALNAC6, LCT, MCM8, TNS3, PBX3, FAM193A, BICDL1, TMIGD1, MTG1, SPHK2, STAM, FASTKD4, ZNF316, PLEC, MAJIN, C11orf68, FCN1, SCD5, SLC5A10, ATG2A, FGF2, FAM217B, ZNF814, DNAJB4, C19orf25, SUZ12, PCYT1B, MICU2, TFAP2C, FGD3, KASH5, MCAT, URB1, TRIM71, PHC1, COTL1, ADRA1D, VNN2, INPP5F, P2RY14, USP18, ABCB9, TTC17, ANXA9, GAB4, ARL9, SLC27A2, LOXHD1, TSPAN4, NKX2-8, ADGRF5, SBNO2, ST6GAL2, MRM2, SMAD1, GRHPR, RHOH, LARP1B, CATIP, CYP19A1, POM121C, VPS25, CDC23, BRK1, TLNRD1, USP28, DAGLB, CNTNAP4, ATP6V0D1, KCNG1, SELENBP1, ZNF665, PIK3R4, EPCAM, POU6F2, SYNE2, SPMAP1, RAB11FIP4, DEMA1, TAF12, BBC3, HMGCL, ZNF669, AQP11, NECAB3, BCAR1, ALDH3B1, FAM131C, ARL4A, GUCA2B, ZNF197, RERE, PANK4, ZNF80, FCHSD2, GTF2I, ARAF, LBR, NOL6, MBLAC1, ZNF714, SPDYE4, AKT3, ARPP21, ZNF407, UBE2L6, MYF5, ZNF143, ZCCHC3, ZNF26, SEC14L5, CACNA1B, SOX7, NASP, ELOB, WDR5, NKIRAS2, SLC16A4, ALDH3A1, JAML, ADAM10, SDC1, MRPL45, ZNF98, DNAJC12, RFLNA, CNIH4, RAB11FIP3, DHRS9, TRIM29, H4C3, BROX, RANGAP1, CAMKK2, WNT5B, NEK3, LPIN2, SYT3, FAM50B, NRGN, CYB5A, ZNF692, KLK12, CLDN9, OPRL1, HSPA1L, RBBP6, BMPR1B, COQ8A, HSF2BP, KLHL2, ZNF331, C1orf198, VRK3, LDLRAP1, SNAPC2, KIF1C, GMFG, PIAS3, RASA2, RPL31, FDPS, FGF14, CMKLR1, AKR1A1, GPHRA, PAFAH1B1, CRK, PITPNA, MALT1, DGKZ, CDYL, PNPLA1, SPACA7, ANKMY1, IL1R1, CENPX, ARRB2, PSMB6, GSAP, NINJ2, MTX2, REXO4, CSNK1G1, CYTH4, MVB12A, CYREN, DBH, NTMT1, ZNF678, C1QTNF9, FAM167B, HOXA6, PYCR2, EIF4E, HOOK2, POLR3K, ZNF92, KRTAP2-3, ADAMTS8, PACS2, WDTC1, PDCD6, KCNK18, VN1R4, YIF1B, AKIRIN2, SPEM1, EXOC6B, CTBP2, TCF3, ADCK1, PNPT1, ZNF77, BBS2, PSMA1, GPR17, PBX4, MAL2, EZH2, GAGE12G, STYK1, PABPC4, LRRC8D, ACKR4, ZNF232, KLHDC4, TRNP1, LYL1, APBA1, WAS, SLC39A13, CCDC13, PPRC1, BRICD5, SSH1, B3GNT2, OVCA2, SGPP1, ABLIM3, NOS3, BLTP3A, MRPS25, CDK10, SMIM15, DDAH1, SH2D4B, H3-4, ZNF845, SIX3, ADGRG1, ABRAXAS2, IRS4, CEP128, INTS4, APBB1, TAF1, TJP2, ASIC3, ACOXL, CKAP2L, ZNF875, SDHA, CALB2, MUSK, PMAIP1, KTN1, TDRD12, EREG, BRDT, PDIA3, FAM20B, ANKRD30B, ZNF48, NAALAD2, ZNF697, ATAD3A, EPS8L3, PDPK1, AMZ1, GTSF1, ZDHHC17, CYS1, GIMAP7, ZNRF1, TEX47, ME2, PLEKHG7, GMEB1, UBAP2, CYP2W1, CIT, TBCB, CDHR3, PMEPA1, IGFBP4, NFKB1, CHST5, SYNPO, CBLL2, ZNF154, GARRE1, TANGO6, HMX1, CDKN2D, DUSP11, FBP2, ADAMTSL4, STK32C, SLC16A1, TAS2R31, TAF1C, KIF19, ERN1, SLC25A39, STX12, NDUFA12, REEP3, NELFB, FAM43A, TBC1D14, SLC12A2, ELOVL7, KNTC1, ATG5, TCEAL9, PSMD12, ZNF713, ITIH3, PGBD2, TRNT1, SLA2, DRC11, ZNF619, CCDC149, GJB1, HRH1, MGAT4A, DENND6B, ASPG, VPS33A, KRT4, IQGAP2, SGK2, FBXW10, LIMK1, PLA2G4C, PRMT2, RPS6KB2, NUTF2, RBMX, HSPA13, TMPRSS9, ICE1, TEX35, FGF17, SELENOK, PLPP2, SACK1E, KDM4C, ZNF667, MIA2, FOXD4L3, C16orf89, ZNF596, POLRMT, AQP4, ACOT4, TNNI3K, MAGT1, SLC6A6, SCARA5, ARSK, SACK1A, EXOC6, CP, LRRC41, KIAA1217, VPS18, NIPSNAP1, GAL3ST2, THRSP, PRLHR, SFPQ, LSP1, BOLL, NADK, ATP6V0D2, LYSMD4, POLD1, FBXL15, NGDN, SLC28A2, KRT78, SPATA31F3, VPS26A, LCE3A, CERCAM, OR10G9, ZNF44, OR5AP2, CNOT10, PLEKHG5, EMC3, SMG1, SFRP1, NUP210L, HIGD2B, NFE2L1, ZNF57, UXS1, GLI3, SKP1, SARDH, HSPB6, BRMS1L, MXD3, S100A9, KLHL42, IFT46, CTXN1, ANKS1B, POLE3, KRTAP2-1, VPS9D1, RPL5, PNLIPRP1, RABEPK, TRIM41, ZNF438, SRP72, RAB3GAP1, TRIOBP, DCK, FOXD4, PDE4A, CCL5, NXT2, L3HYPDH, GPR137, HOMER2, KRTAP10-6, THUMPD2, MTO1, PLA2G4B, TUBGCP2, PLD1, ZNF519, KANTR, RBM46, ZIK1, MYO1G, LRP2BP, GNA15, HEMK2, TMPRSS3, ZNF580, OSBPL11, HSPB7, SPANXA2, BNIP1, HNRNPF, H1-7, PXN, EML2, MGST2, FOXC1, NDUFA13, TPPP, CCDC87, DNAJB9, C19orf47, CABYR, ADPRHL1, MYH2, OASL, RPRD2, HTR6, HNMT, TBC1D2, FAM163B, VPS33B, ZFR2, ST3GAL5, ATP6V1C2, IFNL4, CATSPERG, BRD4, ATL2, PPP1R13B, KIAA0232, MAEA, GOLGA3, TGFBR2, TNFSF10, RPL39, KRT40, SGK1, SPRYD3, ZNF786, CD79B, NCF2, NIPAL4, GPR83, RTP3, ATOH8, PRKN, MISO1, NUGGC, IMPA2, RTN4, SH2D3C, RFPL3, RNF215, GTF2IRD1, CHRM1, WFIKKN2, NTAN1, TPSD1, ST3GAL4, TSC22D3, RRM1, GPC6, PTGS2, PPP1R3F, ENTREP1, CHRNA2, RASGRP3, OR2G2, PRKACB, FBLN1, PLEKHA2, ADM2, CLK2, ABAT, DGKD, XXYLT1, HDAC5, PRKG2, ESX1, PIK3CG, GNB5, SNAI1, RBM18, CCDC102A, ADAP1, CLTCL1, MIIP, OR5M10, GNAT1, SIMC1, FABP6, TCN1, PDK3, ZNF394, POU3F4, FASTKD1, LARP7, MZT2A, KRTDAP, BTBD9, SLC39A9, CSRP3, FRMD4A, PTPRE, HOXB3, CRLF3, TTLL11, CCDC43, PTPN6, BATF2, ITGB2, GNAS, DNAJC15, DCP1A, EDRF1, KIF2A, GPR132, RPS6KA2, CELF2, CIAO3, TRA2B, FAM107B, FOXJ1, CELA2A, DCHS2, KIF25, TCF4, RPAIN, QTGAL, FOXA2, LYRM1, ENKUR, QTMAN, PLAUR, MEP1A, PCK1, LMF1, MOV10L1, PACSIN1, FAM177A1, LYPD1, MEST, BPIFC, SLC1A6, KATNB1, CPSF3, RIC1, SEC14L3, FERMT3, GPBP1, GCNT1, ADGRV1, FAAP20, DDA1, GPR179, EDF1, NR2E1, LPP, CHAF1B, SYCE1, MCTS2, GSK3A, CTAG1B, DNAJC11, SELENOP, RNF126, OR5M8, RETSAT, CDT1, ANK1, SETDB1, COL11A1, ZNF639, ALOX5, OR7C1, DPM3, ADGRA1, FAM156B, ENO1, TRMT10C, YY2, UBAC2, USP1, GNAL, CIMIP2C, CHAMP1, GRAMD2B, SRD5A2, ABR, ACTN3, CTAGE1, LDOC1, PID1, PTPDC1, MICALL2, CCDC163, ABCB7, SH3BGR, HOXA5, NSG2, MICAL1, MEIG1, CTSV, ATAD5, EVPL, GPR101, GAGE12F, AOPEP, FFAR3, MAPK1IP1L, HTR3E, KAT14, TET2, LTB, SLC44A2, KIAA1328, VPS4A, MYL6, AMY1A, CPSF2, BANP, MED1, NAPSA, ZNF549, POTEC, HEBP1, SNRNP35, UBR7, NRK, CUEDC2, FTSJ1, ITIH1, RESF1, RAB20, PAOX, UPK1A, PSMF1, SKA1, TRPM6, GREB1, CD302, SPACA1, ATG14, SUCLG2, SPAG11B, TIMM50, C1orf146, SCRN2, JAM3, HEXIM1, EPHX1, ZNF101, FMO5, FTH1, SLC30A3, SLC25A2, PIEZO1, TBC1D9B, PTCHD3, SFRP2, CFAP95, ERMN, ARNT, SOAT2, PLAAT1, P2RY6, COQ10A, CCDC196, ZC3H15, C4orf51, RPS15A, FAM90A13, RIN2, RANBP10, ASGR2, FAM90A23, HVCN1, HAVCR2, TRAP1, GSS, IPO9, THOC2, PUM2, ABI3, SCNN1D, F8, CHKA, SLC16A8, EEF1AKMT2, SLC13A3, PLXNB1, TMEM250, TRAK1, MRPL11, LMO3, DAAM2, PRDX1, GPR68, VPS26C, USP32, POLR3H, ARHGAP36, KRT85, SHTN1, SREBF2, EMC10, ZNF451, LCN8, IL6R, CD164, SLC16A2, ECD, SLC45A3, PRSS3, ZFYVE19, SPPL2A, SV2A, LHX8, USP46, QTRT1, OR52A5, AURKB, ADAMTS16, ANKRD34B, WDR1, LIMS1, PRKAR2B, SGCE, WDR54, TRIM33, IGLL1, BTBD6, HLCS, AMD1, LSAMP, KRT37, HHIPL1, ELOF1, TMEM167B, ADCY9, BPIFA2
Column: 13148_2026_2090_MOESM1_ESM.xlsx-CHD-vs-Normal_dmr_filtered_anno-Unnamed_11

Paper: PMC13041326 (part 1 of 2)
